Paper: PMC6367766
Source: Rummagene, which extracts columns of genes from supplementary tables. Genes are given as human symbols even where the study used another organism, and not in the table's order.

Column: 13148_2019_623_MOESM9_ESM.xlsx-Promoter-Unnamed_3
Caption: SRS, we next focused on promoter regions. A total of 83 promoters (corresponding to 7**9**)  Lists of DMVs in various genomic regions. N.A. indicates that data was not available. (XLSX 1005 kb)
Genes (54): TSPAN1, SLC44A2, LDLRAD4, CST7, ABR, C1orf141, MPIG6B, RGS3, SCHIP1, TNK2, ELANE, SLC16A3, CD7, NADK, VENTX, SIGIRR, LIMS2, UCN, GSTO2, HOXA5, RIPOR2, AZU1, GNGT2, CDKL4, PRKAG2, NPM2, ARL5C, LTA, BANP, P2RX1, CMYA5, BCR, MFSD6L, ALDH3B1, CTF1, TCF7L2, TNS2, LDB3, RGS12, LSP1, PIK3R3, TRAPPC2L, LARGE2, DMAC2, NLGN2, S1PR3, TRA2A, ABTB3, SLC25A25, NIBAN3, SLC34A3, TMEM278, GNA12, C2

Column: 13148_2019_623_MOESM9_ESM.xlsx-Gene_body-Unnamed_3
Caption: SRS, we next focused on promoter regions. A total of 83 promoters (corresponding to 7**9**)  Lists of DMVs in various genomic regions. N.A. indicates that data was not available. (XLSX 1005 kb)
Genes (117): IGF2, FITM1, OSM, GOLGA6L22, SYTL1, GSN, PLEKHG6, PDLIM4, CD7, SELENOM, ABTB3, SLC12A9, RAI14, SLA, HAL, H1-0, CNR2, INTS9, SCHIP1, RIPOR2, ALDH3B1, NFE2, SLC34A1, PKIG, CENPB, LTA, NDUFAF6, KRT83, AP5B1, PSD4, DDO, HOXA5, MYO1G, MPO, BCKDHA, ERG, LRFN1, ADGRG3, LYPD4, AMT, REM1, TCF7, PSMB7, AZU1, HHATL, HTR3A, NPM2, CCER2, SH2D6, SLC75A1, FOXR1, CMYA5, NDRG1, MPIG6B, HOXA6, ZNF300, ZNF716, HOOK2, HEYL, ADCK2, CD248, GASK1B, FUT7, FZD1, IL1RN, SPI1, MPL, LAIR1, KRTCAP3, SMG6, PTPRC, LYPD2, RIN2, ACVR1B, HOXB4, USB1, CAPG, PDXDC1, LDB3, PDE6A, SLC2A5, ELANE, SRGN, PVRIG, JDP2, ITPRIP, C5AR2, SLC44A2, SULT1A2, KCNN4, CDK2AP2, TRMT10A, TTC22, ERICH1, HSH2D, CST7, CD2, TESMIN, CEBPE, PNOC, STK17B, LRRC23, KLF11, CD226, MFSD6L, SEMA6B, GSTO2, PALM2AKAP2, CD93, PFN3, LDLRAD4, CALML4, PRIMPOL, CTSG, FOXI2, SACK1H, SERPINB6
